Paper: PMC7419304 (part 1 of 2)
Gene lists read by software from the paper's tables and supplementary files (Rummagene). Names were converted to human gene symbols, whatever the organism studied; row order is not kept.

Column: 41386_2020_Article_675.nxml--Gene_symbol
Caption: top-scoring sites located in or near ZNRF2, FAM69A, LOC100101938, NTN1, ANKRD30B, and ZNRF3 (Table **1A**)  (A) A list of genome-wide significant differentially methylated positions (DMPs). (B) List of genome-wide significant differentially methylated regions (DMRs)ZNRF2FAM69ALOC100101938NTN1ANKRD30BZNRF3
Genes (5): ANKRD30B, ZNRF3, ZNRF2, NTN1, DIPK1A

Column: 41386_2020_675_MOESM2_ESM.xlsx-Table_S3-Unnamed_1
Caption: APC Form
Genes (127): KASH5, MAST2, RGS2, LOC728392, KIF25, NTN1, SLC44A4, MTMR9, CARD11, SRRM4, ESYT3, FOLH1, ZNF814, ALG10, PRDM9, PCDHA6, AKR1E2, GABBR1, DIPK1A, ALG10B, PRR23C, MIER1, CYP2E1, PM20D1, OPRD1, GET4, KLHL35, ZNF385D, PDE6B, ZNRF3, COPB1, ARPC1B, AGPAT4, FIGNL1, FARS2, CIROZ, NMS, RACK1, DPP6, ADARB2, DLGAP2, LMTK3, TMEM232, SLC52A3, CELF4, PSMD5, CRISP2, CAT, KSR2, SYCE1, IFITM5, MTCL3, NDUFA10, SOS1, PCDHA2, PGBD5, MS4A15, PLPPR3, C6orf89, HOXA4, VNN2, GDF7, BICD2, MUC4, ESYT2, CCDC144A, B3GNT3, SF3B5, SERPINB9, HNRNPF, LRRC24, GPT2, DNAAF5, OR5H15, AXIN2, NTM, LRRC4B, TMEM175, MAD1L1, SPICE1, TRIM61, EIF4E, CSF1R, NDUFB1, ICMT, MXRA7, PIGG, HTATIP2, RAB11B, RASGEF1C, URAD, ZNRF2, SHANK2, CDK2AP1, CHID1, ZNF827, RWDD3, UBAP2L, NLRP2, GP6, HLA-DQB1, MRPL21, KTN1, CFAP36, TMEM184A, IHO1, DDO, PRKCH, PRRC1, RFPL2, DIDO1, ZNF560, ARHGEF10, CCR5, ANKRD30B, COLEC11, MTPN, MTLN, PKNOX2, MGAT4C, ZNF551, TUBAL3, ANKMY1, ZDHHC24, CACUL1, AKR1C2, LSM1

Column: 41386_2020_675_MOESM2_ESM.xlsx-Table_S4-Unnamed_1
Caption: APC Form
Genes (23): FKBP6, LAT2, TBL2, TRIM50, EIF4H, ABHD11, MLXIPL, RFC2, BUD23, NSUN5, TMEM270, CLIP2, GTF2IRD1, CLDN3, LIMK1, METTL27, CLDN4, VPS37D, STX1A, BAZ1B, BCL7B, FZD9, ELN

Column: 41386_2020_675_MOESM2_ESM.xlsx-Table_S7-Table_S7_Lists_of_disease_associated_genes_for_enrichment_analysis
Caption: APC Form
Genes (425): PRKDC, DPYSL2, NRP2, GIGYF2, GLIS1, FBXO40, SHANK2, POGZ, TRIP12, AGAP1, EMSY, ADCY3, NXPH1, TBR1, MAGEL2, ZNF559, NRXN3, ESR2, TSHZ3, OXT, MRTFB, CTNND2, SEMA5A, ATP10A, IQGAP3, NTRK3, P2RX5, ACE, KAT2B, SETBP1, GRIK5, EP300, SHANK1, SMC3, LMX1B, CNR1, MYO1E, GABRB1, PLXNB1, BST1, SATB2, TBC1D5, CNTN6, TCF7L2, TANC2, TRPC6, RIT2, CACNA1H, DST, MNT, MYO16, SCN4A, KIAA1586, RGS7, ZNF292, CA6, TERB2, DPP4, PCDH10, AHDC1, NBEA, NRCAM, CTNNA3, DPP10, LZTR1, RAB2A, CNTNAP4, SLC9A9, TTN, PARD3B, ASH1L, SLC12A5, MED13L, APBA2, NUP133, GPHN, CIMAP1D, STXBP1, GABRA4, MSR1, HOMER1, GPR85, KATNAL1, P4HA2, SDC2, ADA, NCKAP1, DIPK2A, GLO1, TRIO, CIBAR2, CTTNBP2, TCF20, NAA15, FRK, BICDL1, MBD3, CUL7, SLC6A3, CNOT3, ICA1, FBN1, SGSM3, SLC1A1, SCN1A, CGNL1, HTR3C, GSTM1, PTGS2, DLGAP2, ITGB3, UBE2H, CSNK1E, USP7, SND1, ARID1B, DLX6, FABP5, ASXL3, SCN9A, EPC2, KDM4B, DIP2A, SLC25A12, SCN2A, PER1, EIF4E, CYLC2, SLC6A1, NAALADL2, NTNG1, AUTS2, EHMT1, ZBTB20, KCNMA1, MDGA2, ELP4, UBR5, CAPRIN1, PRKN, PTK7, DRD3, ANK2, ADORA2A, TERF2, DLX2, ERG, EIF3G, GPX1, NCOR1, UNC13A, SLC27A4, SLC6A4, PON1, CLN8, NRXN2, CACNA1E, GALNT13, NPAS2, DPP6, FBXO33, DOCK8, KCNQ3, FEZF2, CTNNB1, GPC6, HTR1B, GRIN2B, SEZ6L2, CADPS2, TRPM1, MTOR, ARSD, ARHGAP5, TBX1, ERMN, LAMA1, MEGF10, HS3ST5, LZTS2, ADK, NR3C2, CDH8, DNER, SMARCC2, OTX1, DPYD, CCT4, ZNF462, AKAP9, CACNA1D, HECW2, DUSP15, NSMCE3, SETDB2, CHRNA7, CCDC88C, INPP1, CNTN5, GRIN1, DEAF1, RANBP17, SLC22A9, BRCA2, ILF2, PAX5, KDM5B, TNRC6B, SETDB1, NR2F1, CTCF, UBE3C, SCFD2, UNC80, SPAST, REEP3, ST7, ABAT, MAPK3, EXT1, GRID2, ANXA1, SNTG2, SLC7A5, SPARCL1, KCNJ10, MCM6, GUCY1A2, RERE, RNF135, CNTN4, KIRREL3, HRAS, GRM7, PCDH9, EP400, STYK1, SBF1, ANKRD11, MEF2C, IL1R2, PLXNA4, KCNQ2, EFR3A, GAS2, ZNF713, ARNT2, PPP2R1B, RPS6KA2, LRBA, HIVEP3, SLC4A10, ATP2B2, VIL1, ELAVL3, INTS6, MCM4, XPO1, PTBP2, YWHAE, DVL3, UBE3A, DYRK1A, LAMB1, SRCAP, PPP2R5D, PRODH, MTHFR, AGBL4, SHANK3, KRR1, CUX1, ACHE, CLTCL1, MYO9B, WDFY3, FOXP2, APH1A, ASTN2, MET, STXBP5, HTR3A, GIGYF1, MBOAT7, TLK2, GOLM2, CDC42BPB, PLCB1, LEP, KCTD13, LRRC1, CDH10, MTF1, OR52M1, LRFN5, RELN, CADM1, TBL1XR1, CACNA1G, WAC, EN2, WWOX, TDO2, SYNGAP1, AMPD1, KATNAL2, CNTNAP2, SRGAP3, NRXN1, RAPGEF4, PREX1, NUAK1, FHIT, NACC1, GALNT14, ITPR1, STK39, ATP1A3, CAMK4, MYH4, PITX1, NCKAP5, NR1D1, DAPP1, AVPR1B, NDUFA5, PPP1R1B, ZWILCH, OXTR, CUL3, PAH, KCND3, DENR, CCDC91, DISC1, MYT1L, NLGN1, BCL11A, TSPOAP1, PLN, RIMS3, CDH9, MBD4, SYNE1, KHDRBS2, HDLBP, CHD2, CC2D1A, MACROD2, GRIP1, MIB1, FOXP1, SLC38A10, GABRB3, PYHIN1, ESRRB, ZC3H4, ETFB, MARK1, CYP11B1, MBD5, GGNBP2, USP45, RIMS1, ADNP, NINL, ADRB2, CACNA1I, PRKCB, SLC22A15, SYT17, ODAD4, SETD5, DSCAM, MFRP, PCDH15, PTPN11, AVPR1A, NAV2, CNTNAP5, NFIA, C4B, OR1C1, PTEN, ROBO2, TOP3B, MBD1, GNB1L, PHIP, KDM6B, SETD2, DMXL2, HMGN1, JMJD1C, NTRK1, PSD3, DOCK1, CAMK2A, HSD11B1, ADCY5, PIK3CG, PHRF1, ZMYND11, PRICKLE1, CHD8, MCPH1, LRP2, SIN3A, GPR37, VASH1, CDH22, BCKDK, DIXDC1, CACNA2D3, GRIK2, PRICKLE2, AMT, DNMT3A, CAPN12, ABCA10, CIB2, CACNB2, ELAVL2, PHF2, GRIN2A

Column: 41386_2020_675_MOESM2_ESM.xlsx-Table_S7-Unnamed_1
Caption: APC Form
Genes (70): GSTO1, SORCS3, YBX1, TFAP2D, ZNF385D, ERMAP, CCDC30, ZNF691, DHX38, UNC5D, CCDC24, ZFHX3, C1orf50, EBNA1BP2, VWC2L, MBLAC2, TMTC3, PMFBP1, FOXP2, RNF220, DUSP6, ADGRV1, FOXJ3, MDFIC, PPIH, PPCS, TMEM161B, KDM4A, BARD1, DPH2, SEMA6D, PSMD7, PTPRF, SPAG16, IPO13, MPL, SLC6A9, TMEM53, HYI, KIF2C, DMAP1, P3H1, TMEM125, ATP6V0B, LYSMD3, ST3GAL3, B4GALT2, ZMYND12, TXNL4B, ARTN, ELOVL1, SLC2A1, MANBA, TFAP2B, RASA1, MED8, CDC20, CLDN19, POLR3G, CCNH, SVBP, BEST4, MEF2C, ARMH1, ERI3, KAT2B, C1orf210, SGO1, CETN3, TIE1

Column: 41386_2020_675_MOESM2_ESM.xlsx-Table_S7-Unnamed_2
Caption: APC Form
Genes (1961): C1QTNF4, EXOSC4, DNAAF19, ANAPC5, MTSS2, VPS37B, EFNB2, SLC39A13, NT5DC2, BHLHE22, RAB24, GAK, RBM5, CPLX1, RAB3A, ACACA, YJU2B, ENDOG, GFOD2, VPS18, NRXN1, HAX1, RPGRIP1L, TFB1M, SBK1, SPOP, RHOT1, COG4, TP53I3, GLYCTK, DCAF5, BTN3A2, C1QC, ZNHIT3, LRRC25, EPB41L4A, C17orf75, GPR107, PIP5KL1, NPAS1, RFT1, TOX3, COPE, CIBAR1, PIK3R2, ITPRID2, MCHR1, POLL, SOST, NFKB1, ITIH1, SLC34A1, DOK1, SHC1, MYH7B, NRXN2, SGF29, UQCRC1, SP2, ZNF667, WDR55, TRAIP, SMTN, GRINA, TMEM106A, ZNF34, DGAT1, RPL8, PDE6B, SLC49A3, STARD4, RIPOR1, TUBB, APOBEC3D, LMOD1, BAZ2B, POLM, BAD, CACYBP, CD164, SCARB1, ATL3, COPS3, NUDT12, BMF, CCDC124, PLA2G15, SULT1A2, SLC4A10, ZMAT2, SNRNP35, ITGB6, HOMER3, CYB5R3, LYL1, CCDC24, TMEM175, FAM171A2, DHRS11, KIF2C, QDPR, SH3BGR, MOGS, H3C1, ECE1, CUEDC2, ZNF530, SYT1, GGNBP2, STK17B, ZNF324B, ATXN1L, BCO2, PHLPP2, MAP3K14, NUPR1, NFATC3, WDR97, PKD1L3, ANKRD54, TUBA1A, PTGIS, CDH8, CYP26B1, CD14, FIRRM, PSMB10, ODF2, BNIP3, LYSMD3, CAST, GSTM4, PIGW, H2BC9, PLA2G6, P2RX4, CAMK4, FRRS1, CYP19A1, TCTA, DENR, WRN, RAD54L2, HOMER2, CCDC136, HIVEP3, SOCS1, GPR137, CEP68, LSM4, AGAP2, RPL15, TMEM53, G2E3, POM121, SLC35E4, PCDHA6, CHMP2A, APOBEC3A, NPY, PCYOX1, TAOK2, CTBP1, ATPAF2, NAT8, PLK2, MAZ, IMPG1, SCMH1, PDXP, RBM39, FAM193A, SPATA24, WNT10B, PTCH1, CFAP119, ACP2, DHX40, MEX3B, PSKH1, MEN1, FER, LAMB2, ATP1B3, S100A9, RAI1, KIF21B, LGALS1, USP3, CASP12, SCN2A, CASTOR1, KDM1A, NR2F6, VPS28, DDX52, JRKL, CREG2, PDCL3, MYL5, BTN3A3, IGDCC4, DCDC2B, HNRNPAB, L3MBTL2, KCNIP2, ADAM11, DHX38, PLEKHG7, SFMBT1, IQCF3, WNT5A, MXD3, DGKQ, HPS6, SHISA9, TRIM27, POLDIP3, TAF6L, ZNF69, FCHO1, CTCF, SLC35A4, SOX4, S100A13, MRM1, TBC1D10A, ERLIN1, NPR1, KATNIP, TMEM219, TWF2, FGFR4, TUSC2, DYRK1A, TTLL6, H2AC8, HEMK1, BLMH, LCMT1, RHEBL1, UBA7, ZNF507, MTRR, MUSTN1, ST3GAL3, ZKSCAN4, RNF43, PURA, SREBF1, LYSMD2, CLTC, TRIM39, ALDOA, KCNJ15, UBA52, NUBP1, FBXW7, GDPD3, MANF, H2AC7, ZFTA, MBLAC2, NCAPD3, CEP250, TADA2A, NUCLEOLIN, SLC38A3, NUP160, C3orf62, TEF, PPM1E, CCDC9B, SFXN3, RARB, PTGES, BCL2L10, C3orf18, SPATS2, SPCS1, DDX23, NKAPL, FKRP, MYL11, PCDH17, AGBL2, DNAL4, SESN1, HTRA1, RIMS3, NEGR1, WDCP, RELL2, AFF1, RPP21, ARHGAP15, ZBTB24, EPB41L1, RRP7A, FGFRL1, CCDC134, PRR7, PLK1, AKR1B1, TMEM170B, C9orf78, APH1B, MICAL1, PICK1, H4C6, SPRED2, ACSS2, TNFRSF13C, ASS1, TXNDC9, BTRC, KMT5A, ESRRG, CYP27B1, ACTR2, DAGLA, NEDD9, NDUFAF3, SEC14L4, PLD6, PMM1, PDP1, ADGRB1, HMGN1, DNAJC18, PHACTR1, PALMD, GRK6, FTO, NTRK3, PARP10, GCG, KLC1, ZNF23, SND1, RGMB, NUDT4, CTRL, EIF4E2, RBM15B, TMEM179B, CPEB1, XRCC6, MRTFA, SLC16A8, ZNF773, PEX12, SEPHS2, IER5L, TRIM28, IQCC, GRB14, PPIL6, ZNF408, MRPL34, SGCA, SLC12A4, SSBP4, C2CD4A, SPNS1, ALMS1, C1GALT1, IP6K2, GLUL, TMEM167B, ALPL, WHAMM, CALCOCO2, RHOF, EMX1, H2AC13, PTBP2, MAST1, MPP3, NPAS2, SAXO2, A1BG, RGS6, GPIHBP1, SACK1F, FBXL15, PRDX6, RPS19BP1, NHP2, RHBDL3, RNF220, TSLIG1, DRC3, SLC4A5, INHBC, PRR14, DNAH1, CDC25A, GCAT, CAMK2B, BUB1B, OS9, THSD7B, MRPS11, CKB, SORCS3, JAM3, GTF2H3, UBC, RAB5IF, ELF3, MAPK6, DLGAP4, DCAF17, SHISA5, H2AC14, H2AZ2, SEMA3F, TMED9, ADGRB2, RAPSN, TRAF3, URM1, AUTS2, MARCHF9, SNX3, PSMD1, AGBL3, LCORL, DCTPP1, BEST4, TET2, SYT7, FNBP1, TRIM8, EPHA5, DNAJC17, UBE2M, EXOC4, GALNT5, EIF3I, TAF13, CCT7, ANAPC4, PREPL, SNX29, EVI2A, POLR1H, GCHFR, CDC42BPG, MPV17L2, BOLL, IRS1, VAMP4, EPB41, TXNDC11, RASSF1, BORCS7, COL11A1, PACSIN3, ZNRD2, H3C6, CHCHD3, USP20, SH3GLB2, DOCK10, PHOSPHO1, NRBF2, DDX56, HYDIN, GSTCD, ATP6V1F, IGF2BP1, MED9, CASP4, SEMA3G, GABBR1, HIVEP1, CDC42BPB, LRFN2, SIX3, ST3GAL2, GRAP2, NKAIN1, KCP, CYC1, ADCY1, MACROD2, DCAKD, KCNJ6, ZFP90, GRN, ZNF250, NUTF2, ZNF136, MSL2, DDA1, UIMC1, RAB11A, GPX1, PPP3CA, RTKN2, PRRT2, NKAPD1, AKTIP, HYAL3, JUN, MEI1, MDC1, SLC75A1, GGT7, RNF39, PUM1, SLC26A1, GALNT17, BBS5, INO80B, ARMH1, MACROD1, LPO, ZNF134, DAAM2, NBPF3, PROM1, PITPNM2, ZFYVE19, NR4A2, THADA, POLR2F, HSF1, USP48, ZNF718, XPO6, LRRC14, EGLN3, YBX1, KLHL32, ARID1B, KCNB1, KCTD19, FKBP1B, PCDHA1, ANKHD1, SLBP, NWD1, TLR9, TRIM26, SH3BP1, LRRC4, PLAAT4, PDE4D, TCF20, LETM1, EGR1, FASTKD3, CENPM, TMEM39B, ZNF365, KIF14, C22orf23, SGSM3, SEPTIN1, MYO5C, SIX2, TOM1L2, APEH, MRPL53, CLRN2, POLR3G, IQCN, BTG1, ARSK, EFNA5, METTL1, ARL3, MON1A, ERCC4, PDE6D, SNX22, DAAM1, HIRIP3, HIP1R, GJC1, ATP2A1, SACK1H, CRLF3, TAF15, FNDC7, RHBDD1, CIZ1, MAST3, CLPX, DPP4, CALN1, ADSL, NACC1, THOC5, TACC3, CC2D2A, H3C8, PAX9, EIF3L, TNRC6A, MORC2, CREB3L4, SLC39A8, TPM1, CSRNP3, MAPK10, PUF60, PDGFD, SYNGR1, CACNA1E, MYO1G, CDIPT, CACNA1A, EDC4, KY, CDK2AP1, LRFN5, ATP5MJ, WDR74, FSCN3, COPZ2, NLN, DPM2, IRX5, PCDHB10, SEMA3B, NDUFB8, NME6, RMND5B, DHRS7, PRKAR2A, CLIP1, PAK1IP1, UBE2E1, IFRD2, CD180, AKAP1, ATG2A, TRIOBP, NUDCD3, PRKCD, CACNB3, DEPDC1, FADS2, RNF114, AKT1, RAP1GAP, LRRC27, LAP3, BDH2, KCNH5, SLC10A6, PBRM1, B3GALT5, LCAT, MLXIP, MIOS, PCDHA7, ATOH1, ERG, RPA3, SEPTIN3, FOXP1, PDGFB, H2BC15, VPS26B, PHF7, GNAI2, GPR62, DUSP14, OTUB1, AP3B2, EXD2, DPEP2, SLC22A23, FAF2, NAGK, CUL3, PTPN23, RELN, IER2, STX10, DEPDC1B, CPXM2, CKAP5, TTC29, PRPF40B, CRHR1, ATXN2L, TPRKB, ITIH3, NCAPG, QTMAN, MYO18A, BANK1, DOCK9, TSPAN31, PELI1, ABAT, RBM6, KLHL29, SVBP, NEK4, PURB, PRRX2, SMYD5, DDX28, ZNF805, DHH, PTPA, PPP2R2D, NOLC1, ADORA1, VCPIP1, NCOA6, MRPL30, WDR6, RAMAC, ERMN, R3HDM2, DDX27, ERH, H4C13, GOSR2, OLFM3, NOL12, AVIL, SOX14, OGA, OTX1, SH3BP2, H1-5, PTPRT, ZNF141, RBX1, KLHDC8B, DPH2, SLC39A1, H2BC3, GMPPB, PRKD1, ATP6V0B, CYP7B1, PPA2, PCSK1, SLC35B4, SLCO4C1, NPAS3, PEMT, DIABLO, RTN1, HAAO, TMEM114, SPTAN1, ITIH4, ARFGEF2, SLC39A9, LRRC7, ZSCAN16, MADD, AMIGO1, UBE2D3, ERAP2, ADSS1, NR1H3, SCFD1, DNAJC4, TEX44, H4C7, CARD16, TOB2, CPNE1, C15orf40, VWCE, TUBA1C, SUPT4H1, ZNF154, GPATCH8, SATB2, ZWILCH, LIMK2, RERG, LEP, H4C9, GFRA2, POLR3H, LEO1, ITGA2B, PODXL, CLEC16A, TM7SF2, CLASP2, DDX18, MTMR2, TSPOAP1, TMEM216, HAUS3, MCTP1, ZNF184, PCDHB2, TBC1D7, ARFIP1, TMEM125, PAK6, C1orf105, IGSF9B, SPINK8, PIGC, SPI1, TREX1, CTH, CALU, NMNAT3, PHETA2, UPP2, UBE2N, TNNI1, SLC5A11, NRG1, LRRC24, H2AC4, IPO9, SPAG4, SCNN1B, EIF5, TSTD2, DNAH10, ASB6, IPO13, EP300, LLGL1, PPP2R5B, ARMC6, FAM180B, DDX55, TMCO6, EIF4E1B, SYNRG, TMED4, TSFM, PRMT7, BCL11A, ZNF416, MAP4K2, LDB1, AP1B1, ROMO1, TMUB2, GCA, GAL3ST1, HERC1, C1orf210, SNX7, PHF5A, RTBDN, THAP11, CDH9, H3C3, PES1, ARL6IP4, ABHD8, MED28, NR1D2, ZNF547, HCRTR1, SLC6A9, PSRC1, YKT6, STX5, WASF1, ARMC9, ATP5F1B, SREBF2, CA12, PLXNA4, SPR, DYNC2LI1, PRSS48, PDCD7, SEPTIN4, C1QL4, REV1, GLCCI1, MGAT3, SERTAD2, S100A2, CACNA1I, PROK1, PPP2R3A, PPP1R3C, HABP4, RPS3A, PHOSPHO2, ZNF800, ZNF517, DYSF, IK, EMCN, SPN, NRBP2, INO80, TIGD1, ZNF510, RNPEP, HIGD1B, AP1G1, ZNF324, NXPH3, FZD2, VARS2, EGR4, ZMIZ2, PRELID1, TNFRSF17, GOSR1, EIF2AK4, GLDN, VAC14, ZNF446, KDM2B, MICALL1, MARK2, SYT2, DYNC1H1, NFYC, DOCK2, ZC3H4, LAT, EEA1, TERF2, CBX1, TROAP, PAM, TTC31, FCSK, ZNF664, B3GNT4, DLX1, IP6K1, RBBP4, LZTS2, SSH2, DHX30, SPON2, NCKAP5L, H2BC14, RFTN1, TSPAN17, RPL29, CLDN19, PIGG, CBX7, FAM193B, DISP2, ANAPC13, MRPL42, ZNF721, CALHM2, STRN4, UBE2E2, ZBTB45, CALB2, SNAPC5, ZNF732, CSDC2, DPP8, PSD2, GUCA2A, PLCL1, ARPP19, ACY1, EPPK1, WDFY1, APOBEC3C, ERMAP, PFDN1, TEX264, AOPEP, DENND4B, MOCS1, HTRA2, GABPB1, NFATC2IP, WBP1, RANBP10, H1-3, RRS1, NDUFA2, KIFC2, ZNFX1, GSG1L, SLC25A46, CCDC142, MPHOSPH10, PHYHD1, ESRP2, RNF40, TBC1D10B, BRWD1, GPR26, AUP1, PDK2, H2AC16, ZBTB38, CISD2, GPT, SLC26A6, DRC2, RPL11, ARL8A, MAPKAPK3, H4C11, ZRANB2, MAPT, IL18, CSNK1E, RBM12B, AMBRA1, ICA1, KDM4A, CCDC82, ARG2, DCC, PCBP4, TMEM101, CYB561D1, SPOCD1, WDR47, C1QA, ZNF638, FAM76B, CCDC157, PCDHAC2, LRGUK, AMIGO3, RAB11FIP5, SLF1, ACTN1, H4C1, PTP4A2, FOXG1, DAZL, PDCD5, SLC27A3, APOBEC2, RUNDC3A, MTMR4, NFAM1, PLA2G2C, ZMYND8, RFLNA, PCCB, TSLP, AKNAD1, HBEGF, CHST10, ZFYVE21, AMT, MBIP, MTMR3, P4HTM, SNRNP40, ITSN2, FANCC, SMPD2, PIK3R1, RAP2A, GLT8D1, B4GALT2, GRID2, LNPEP, ELOVL3, EIF4EBP3, GOLGA2, HSF5, PLCL2, SLC9A8, LRP4, CCNH, NRG2, AATF, NIBAN3, GLE1, MTFR1, POLD2, PLPPR5, SPINDOC, NAGA, CELSR3, TKT, GSS, H4C4, DLX2, TSNAXIP1, SLC68A1, TLCD3B, CSRP1, MST1R, CACNG3, ARGLU1, ATAD2B, SF3B3, FBXL17, NR2F1, DOLK, VPS54, INO80E, SMARCC1, DYNC2I2, JMJD1C, KCNK17, SF3B1, CFAP276, MXD4, LOXL3, ZEB2, DOK7, SULT1A1, TOP2B, CASP1, ABHD14B, MPHOSPH9, TRIM37, NDUFS3, PGAM2, PROCR, GADD45GIP1, HTT, SYT16, SFXN5, HAUS8, GLRX3, GALNT3, DDN, CETN3, TUBA1B, PPP1R16A, LCA5L, POU3F2, PDE4C, FBXL6, PREX1, ANKRD44, N4BP3, SKIC3, EIF6, C8orf33, KNL1, ZNF19, ZBTB40, MARCHF7, UTP4, SH3D19, ACP7, BTN3A1, ZER1, KAZALD1, ZNF311, OXNAD1, PGBD1, ALAS1, MTCH2, TP53I13, OPLAH, ZNF418, PSMG1, FMNL3, NFYA, PTP4A3, PSD, HP1BP3, GDF5, CPSF1, MEGF11, CIAO2A, ABHD14A, OXSM, RHOA, DBF4B, HIF1AN, ADGRV1, GIP, CDC14B, PRR11, ATP23, TRMT61A, FERMT3, CCDC43, GTF2E2, ZNF251, MYO5A, RTN3, MITD1, THRB, SNX1, RSRC2, SBNO1, ATXN7L1, CELSR2, NCOR2, RPS27L, MYBPHL, EIF2B1, MZF1, PLCD3, H2BC11, ATP5MC1, PGPEP1, ADCK5, H1-0, CCM2, CDH1, GPAA1, TMEM186, SHARPIN, COMMD5, PMM2, PRSS16, NRM, RPL4, GPD2, OR12D3, RPL18A, ZKSCAN3, H4C12, DARS2, PACS2, H3C2, CDH3, SRP19, MARVELD3, GSPT1, MARK3, ALKBH5, USP7, CD19, CDK5RAP3, DOLPP1, PSMA5, APBB3, RPL31, DCN, DAPK2, AP2B1, BAZ2A, TRPC4AP, CRAT, WNT4, QRICH1, FOXO3, TUG1, XPNPEP3, SEC31B, ERAP1, ZNF346, C16orf86, FADS1, ZMYND10, GRK4, ARFGAP2, H4C5, PPP1R13B, SLC27A5, IFT57, INTS12, ZNF264, ACAD8, NOP14, MAPK15, ZNF589, CXXC5, FLRT1, ARID5B, EFTUD2, LRPPRC, DAND5, ENDOD1, ZKSCAN2, CENPL, GSTM3, HYI, TUFM, SLC33A2, DDX19B, MYBL1, PLXNB1, ZBTB8A, RABGAP1L, MAEA, CFAP161, AMPD2, WNT1, PAIP2, ADIPOR1, UCN2, SRA1, DLL4, NCOA7, PLEKHM1, SLC4A9, EIF5B, SLC25A20, FAU, SLC25A39, NTNG2, PDCD6IP, POLR2G, MRPL49, ARC, SLC38A11, PTPN13, GAD1, HNRNPR, FKBP11, TMEM200B, PARP3, STIP1, PTPRO, DMXL2, UNC5C, NOVA1, NICOL1, GNAT2, METTL2B, ISYNA1, DCAF16, SALL1, UBE2E3, NRN1L, NF1, MAST4, CLN3, TPM3, SLC2A1, RILPL1, C19orf53, RBL2, USP19, LRRC43, METTL8, TPD52L1, PPP1R14B, TMEM154, PTRH2, SET, MGAT4A, CCDC51, UBE2V1, PSTK, IL12RB1, C2orf69, OSBP2, IVD, STIMATE, CCDC32, OGFOD2, DET1, C6orf58, ZIK1, DCAF1, SLC6A17, NICN1, ACTR1A, RAD23A, USP4, PPP1R12B, RECQL4, SEZ6L2, FGF8, MYO6, PPIA, FBRS, EHBP1, ARHGAP9, MYO9B, FSIP1, ADHFE1, MRTFB, CA10, RANGAP1, DAG1, YTHDF2, FHIP1A, DPF3, RCOR1, TMPRSS5, EFCAB10, CALHM1, PIWIL4, BSN, ATP6V0D1, ACO2, SFI1, DDX17, EPHA3, SLC25A17, HEXIM1, B4GALT7, RAB1A, C2orf72, H3C11, CACNA2D3, CACNA2D2, SCAP, PSMD14, ARMC2, CACNA1D, LACTB, GTPBP1, TBC1D5, TLX1, TRIM31, RAD51C, CENPT, CDKAL1, ATRIP, MAF1, MIGA2, ZNF584, HARBI1, HARS1, GTF2H4, ZCCHC8, ZNF471, DPH3, CISH, COL4A3, C10orf95, LPAR3, FAM117A, IHO1, ADD1, TFDP2, FBXW4, PJA2, TMEM223, EMP2, FKBP2, CHD9, HARS2, GNB5, RND1, PCDHAC1, NFKB2, DNM1, DGKZ, H3C10, TMEM161B, ARMC1, ANKRD13B, PFKFB4, AP4E1, KIF22, MEX3C, TNNC1, TMOD3, CCDC30, INF2, ELOVL2, ADAR, ATP5ME, HYAL1, GPSM2, SLC8A1, SSB, GPR25, RCOR2, POLN, H3C4, H3C12, PPM1M, CSTPP1, SHISA4, NMT1, DDX19A, MEF2C, CCDC62, SYCE2, ZNF544, SORT1, TMEM9, SCG3, JAKMIP3, ELAPOR1, IL16, H2AC17, TMEM184B, GBF1, KNTC1, G6PC3, PCDHA2, GFAP, ELOVL1, ADO, TMEM115, MTRFR, WDR82, RNF4, ST8SIA4, GPR37L1, GCK, UBTF, CFAP90, GNL1, TAPT1, SIN3B, HDAC5, PTK2, TSHZ3, ACVR1, RPL3, ZNF689, VPS33A, SLC7A6, H2BC12, NMUR1, RPS27, CFAP97D1, LDB2, SNX11, SLC30A5, ARRDC2, ASPNAT, BTN1A1, KCNA2, AP2S1, HOOK2, RABEP2, TRPT1, PTPDC1, SEMA4G, KDM5B, ASCC2, MAP4, ZNF17, ZSCAN1, DMRTA1, AFTPH, WNT3, TIGD4, SULF2, THYN1, CDC42, SCRT1, C1QB, MRPL46, GNAT1, AGRP, KIF6, GNL3, DND1, CPD, WBP2NL, STAG1, KPNA6, SEC14L2, ZNF8, TMEM160, CCDC71, PPIH, GPR52, PFN3, MBNL2, ATXN1, EDN2, ZNF132, ZNF256, MED27, PHF20, IDUA, NCKIPSD, DOK3, PDZD7, STAB1, AKAP6, PTS, CCDC92, IMPDH2, RNF215, ABCB9, EEIG2, NDUFAF4, NUP188, CHAC1, NCOA3, BTN2A1, KBTBD4, NDUFA6, ETS2, ZNF543, RBBP6, FGFR3, TMBIM6, CYB561D2, GPR61, FLNC, DDX41, ST13, CLCC1, SERHL2, DNAJC22, DBN1, FBXW12, HSP90AA1, INPP5J, CRTC2, MOG, H2AC11, VRK1, GDF15, LITAF, ARF5, CCL3, GSDME, PLCB2, GSTM2, ZFYVE28, CSE1L, TBC1D8, CAMKV, GPR63, SPOUT1, RSPO3, GRIN2A, LY6E, PRKACB, COBLL1, TSNARE1, REEP3, SYPL2, NSD1, IRF5, VEZF1, TXNL4B, DRG1, H4C8, BAIAP2L2, SNAPIN, ZNF48, RDH12, IL34, GGA1, NOTO, TTLL7, TAOK1, SPATA2, ERGIC3, PTPMT1, HHLA2, TMEM179, ARMH3, PCDHB15, FGGY, MST1, MED8, NFIX, ZNF771, FAP, BTN2A2, BOP1, PATZ1, DDX59, BAHD1, MYBPC3, FAM89B, GPR20, H4C2, PPP2CB, NISCH, SOCS2, OTUD6B, FBXL4, FUT9, HYAL2, CXXC4, RUNX1T1, PAIP2B, CALM3, SCAND1, RPS17, CWC22, PHAF1, ADCY2, ANKRD9, SKA2, PTPRJ, SNCB, DUSP11, RBM12, HOXB2, KCTD13, RNFT1, SELENOM, SLC27A4, NDRG3, PLCB3, NCK1, PYGO2, RIMKLA, DDB2, PDLIM7, AFF3, ZNF497, ARTN, TOR1A, DALRD3, AHCYL1, ENTHD1, ASF1B, FBXL5, OGDH, GCC1, MYSM1, MACIR, TNFAIP2, FUT4, NUDT22, GRIA4, NACAD, TIE1, SUFU, SFXN2, RASD1, EPHB2, SIVA1, NR2E1, HMGN4, FAM184B, ARHGAP1, ARIH2, NCAM1, STAU1, CD38, RIOK2, RNPC3, ATP6V0A2, NPM3, SMPD3, CHTF8, PPP1R11, BAG5, DENND4A, MYL7, HEXIM2, PDE7A, LRIG3, EDN1, DPYSL4, ILF2, QPRT, PRKAG1, SLC25A25, PSMC3, VPS26C, TIPIN, INCENP, SLF2, LRRC36, ZFTRAF1, PCDHB1, NSD2, GIT1, MECR, GPR135, RTKN, SEC63, ZNF7, GSTM1, ZNF551, PHGR1, DNM3, PARP16, TINAGL1, HSD17B11, EPHB1, FKBP8, NKIRAS1, FBXL22, SCPEP1, GDPD1, TBR1, MVP, ZNF460, TMOD2, EPS8L3, RNF212, BBX, KHDRBS1, TANC1, SSX2IP, GUCY1A2, PACSIN2, CEP57, RNF44, IFIH1, F12, ZNHIT2, ASPHD1, ZNF782, RINT1, ADCY3, CABCOCO1, COX16, C6orf52, SF1, CLSTN2, PURG, B4GALNT2, SLC39A4, PDSS2, ZNF609, DEXI, LONRF2, PTPRF, INTS3, COX8A, SETD3, ZP1, KLHL26, MCEE, TNRC6B, MAML2, DLX4, ATXN7L2, CDCA4, LMBR1L, SF3A1, SPATC1, PIH1D2, FOXJ3, DUSP18, DPY19L3, SH2B1, RBMS1, XRCC3, HTR1A, CEP70, NPTXR, GARIN1A, PPP4C, RASA2, TMEM232, PNPO, TRMT1, COPS5, DIAPH1, PTMA, ABT1, EBNA1BP2, NGLY1, IRX3, ARHGAP27, ANKRD13C, HDAC3, TANK, CTDSP2, SNU13, FNBP4, TOR1B, ZC3H7B, GLB1L3, MYO19, TIMM17A, SMAP2, UBE2Z, LMAN2, UBXN2A, WNT9B, SPG21, FMNL1, ZNF16, STARD5, ATF4, ZSCAN18, PUS7, SLC27A1, RASA1, COL7A1, COL16A1, GIN1, TCTN2, CADM2, JTB, KCNJ3, MAN2A1, SLC7A6OS, CORO6, CDK4, FOXH1, ORAI1, KCNH7, LGALS12, METTL13, ZNF707, RAB8B, NAV1, MAP2K1, TEX14, SATB1, CEP63, BAP1, ZMYND12, ELAVL2, TMEM129, LAPTM5, ZNF772, PIK3IP1, OSTM1, PPRC1, GET1, RGS14, S100A14, KLHL23, ZNF211, ELL2, TNIP2, UGP2, SAE1, NAV3, PEF1, SLC6A4, UBE2D2, KCNN1, IL27, FASTKD4, TET3, ZNF586, ZNF821, KBTBD2, STK32C, INPP5A, TMED2, TAF7, GATAD2B, PAX4, SLC26A7, DUSP7, DPYD, IFI30, FBXO41, NANOS3, NFS1, ZCCHC17, IGDCC3, RRP9, S100A1, DBNL, COPS7B, CFAP251, PITX3, HS6ST3, C9orf50, CSPP1, RAB13, PPCS, PCGF3, SRPK2, TMEM138

Column: 41386_2020_675_MOESM2_ESM.xlsx-Table_S7-Unnamed_3
Caption: APC Form
Genes (114): NARS2, INPP5D, MSRB3, MEPCE, PROCR, ALG8, MS4A6E, CD2AP, MTHFD1L, MS4A5, PILRB, FMN2, SPACDR, EDEM2, SRRM4, CR1, PPP1R35, TRPC4AP, CEACAM16, APOC1, MYH7B, AGFG2, TREM1, SORL1, GGT7, RELB, EPHA1, CNN2, MS4A12, MS4A7, MS4A14, CCDC83, FBXO24, PDE7B, CLU, ANKRD55, FERMT2, MARK4, MS4A4A, FBXW8, MS4A1, LHFPL6, PICALM, ARHGAP45, APOE, SYTL2, MOSPD3, PCOLCE, TSC22D4, CEACAM19, SCARA3, USP35, WIF1, PVR, SELP, GEMIN7, EDAR, BCL3, MMP24, TMEM259, LEMD3, GNPNAT1, APOC2, RPL22L1, GAL3ST4, RRAS2, ATG16L1, STAR, RIN3, GLIS3, EPDR1, GCFC2, PLXNA4, ZNF296, CLPTM1, COG6, LRCH4, SLC4A1AP, SLC24A4, F5, TOMM40, EED, TAF6, SLC19A2, MS4A2, FRMD4A, KCTD21, NECTIN2, GSS, ABCA7, NME8, STAG3, CR1L, CBLC, GPX4, BIN1, TRAPPC6A, ZCWPW1, GAB2, MEF2C, FAM131B, GNB2, MS4A6A, APOC4, BLOC1S3, ADGRF4, NYAP1, HRK, PILRA, IGLON5, CD33, BCAM, EXOC3L2, YJEFN3

Column: 41386_2020_675_MOESM2_ESM.xlsx-Table_S7-Unnamed_4
Caption: APC Form
Genes (119): ZNF101, FEN1, CPS1, VPS13C, MAPK8IP1, KRTCAP3, ABO, ZNF697, YKT6, SLC67A1, LEP, CTRB2, ABCB11, IGF2BP2, COBLL1, KIF11, APOE, MTNR1B, NDUFA13, CILP2, HK1, CLPTM1, ADAMTS13, APOC1, TSSK6, GMIP, PDE2A, LARGE2, ANK1, HHEX, ABITRAM, HKDC1, MPV17, SPC25, FADS2, BABAM2, SNX17, PPM1G, CCDC121, PBX4, RALGDS, ADCY5, FADS1, MRPL33, CRY2, WFS1, KCNQ1, TOMM40, RPL22L1, ACTL7B, NECTIN2, GPN1, POLD2, IFT172, ARAP1, TCF7L2, SUPT7L, GLIS3, GCK, STARD10, FBXW7, EIF5A2, GTF3C2, GATAD2A, RBKS, OBP2B, POLM, MYRF, FNDC4, G6PC2, MYL7, PDX1, DMPK, GBGT1, SLC4A1AP, ZNF513, ATP13A1, ZNF512, TMEM258, PGAM2, UCN, SUPV3L1, FTO, DGKB, CAMK2B, YJEFN3, IDE, BCAM, LPAR2, BCAR1, CFDP1, RPGRIP1L, PPP2R2C, RELB, ELP1, SLC30A3, BEST1, ATG16L2, GCKR, SLC30A8, PCSK1, JAKMIP1, SURF2, BACE2, JAZF1, SPATA31H1, GRB14, FCHSD2, NRBP1, AMN, STAR, SLC35C1, AEBP1, EIF2B4, SLC2A2, PHGDH, STKLD1, APOC2, CDKAL1

Column: 41386_2020_675_MOESM2_ESM.xlsx-Table_S7-Unnamed_5
Caption: APC Form
Genes (319): RAMP1, FAM24B, MIB2, USP35, TRAPPC5, MTA2, GRB10, SMC1B, CFAP61, PCDHGA2, PCDHGA4, EXOC3L2, DPPA5, PCDHB15, PCDHB4, EPHB3, NKAIN1, RASGEF1C, NTM, HIKESHI, VARS2, NPAS3, TDRD9, MS4A15, LPCAT1, DNAH6, STK32C, CRACDL, P4HA3, TTLL8, WDR86, TDRD12, GTF2H4, TSKS, RMI2, CA10, FHL3, KIF15, RB1, PCDHA6, GSE1, GTF2A1L, NBEAL2, ZNF502, SMIM24, GNG4, RBM11, SYCE1, LRATD2, FOXR1, EP400, SLCO5A1, DUOXA1, PCDHGA1, ABR, PCDHGB1, SELENOM, ENPP6, PLD6, TRPM4, HIC1, PWP1, TRAF3, GPT2, ADCY4, HTR7, MOV10L1, PXDNL, SLC9A3, ANGPTL6, RUNX3, MCC, PPP1R3C, DPEP3, EFNA4, CCL28, SPTBN4, CACNG2, SLC12A4, ZUP1, AURKC, TAF7, MTCL3, PRDM7, TCF7L2, LY6K, SCARF2, RASIP1, PKD2L2, MTERF1, PCDHA2, UBE3C, PDXK, B3GNT6, TDRD5, TGFB1I1, PCDHA7, C10orf53, PLPPR3, ATP8A2, CRISP2, NHLRC4, E4F1, CRIP2, KIF25, STX2, GNA12, LAMP1, JPH3, CAMKK2, KCNS1, PCDHB6, MTLN, CDK6, PAX7, ZNF814, CPNE4, DPF3, HCN1, ALG10B, PCDHB7, MFSD6L, ZFPM1, HSF5, MGMT, DLG4, PPP1R3B, PCDHA12, CIRBP, RBPJ, CSTPP1, LDHC, RBM46, BOLL, CHST1, TTC14, NPFFR2, WFDC1, SCARA5, ZSCAN18, COL6A6, ANKRD30B, CR1L, CCKBR, IHO1, YWHAG, AHDC1, MC1R, COL11A2, PCDHA1, ANKMY1, PCDHGB5, PCDHB2, ANKS1B, PRX, EML3, SEC14L1, ZNF37A, PRR23C, SEPTIN8, UCKL1, RWDD2B, RIBC2, CPLX1, CCDC144A, UPB1, NECAB2, ATG16L2, SUMO3, SDAD1, LINGO3, NOS3, NAV1, LRIT1, SH2D4B, TEX14, SEPTIN3, DTWD2, C1RL, RBFOX3, CYP2U1, PRSS50, SIVA1, AASDH, FOLH1, ADAMTS17, PRMT2, DXO, LYPD5, CCDC150, OCA2, RGS14, MTMR9, WSCD2, PRDM9, CCNP, CALCB, TPGS1, MAD1L1, MCF2L, PALM, RPUSD1, SAMD11, KIAA1143, HIVEP3, MDGA1, KIRREL3, THBS4, RGMA, EIF4E, MAN2B1, GLIPR1L2, PCDHA9, IL17C, PRR23A, NCOA6, GADL1, TTLL10, BLVRB, DLGAP2, H3C6, CD70, HDAC4, PTCHD3, DPP6, MAMSTR, NLRP3, DUOXA2, ZNF560, AKR1E2, WHR1, TOX, RBMXL2, CPT1C, PRR23B, HTR4, CLCN7, TK2, TRIM14, TXNRD1, PCDHGB4, VPS37B, ZNF727, KCNK15, KASH5, RFPL2, CDH20, TMEM229A, RAD51C, PCDHB3, USP29, EPHA10, CXXC5, SMTN, TRPC4AP, KSR2, DOCK6, NTN1, EFCAB13, HOXA4, LDHAL6A, TASOR, PTBP1, WIPI2, LRP1, HID1, TRAM1L1, SSC4D, EID3, FZD9, PTPRN2, DOK7, CAT, TNXB, ZNF551, ARPC1B, MATN4, ZNF519, CARS1, TSPYL5, SLC38A10, PRAME, ZSCAN1, MYO1F, GALNT2, PM20D1, CACNA2D4, ZNF786, LTBP3, CHST5, LCE3A, SH2B2, SSR3, CHLSN, ADAM15, GLRA1, ZSCAN30, TRIM61, ZC3H12D, CTU1, WBP2NL, TUSC1, DNASE1L2, TMEM263, MKNK2, BRCA1, SEC61G, PNPLA6, AGAP2, ESYT3, RBPJL, FAM174C, SERTM1, TRPM8, ZNF385A, KCNQ1, ZP3, WDR90, SNRPN
